Paper: PMC4422302
Source: Rummagene, which extracts columns of genes from supplementary tables. Genes are given as human symbols even where the study used another organism, and not in the table's order.

Column: s12964-014-0044-z-S4.xlsx-DEGs-Unnamed_1
Caption: 1695 differentially expressed genes (DEGs) with overall p <0.05 (Table S1 (see Additional file **4**)  Additional file 4: Table S1.A total 1,695 DEGs perturbed by PDGF stimulation  Click here for file
Genes (1576): A2M, AARS1, ABAT, ABCA1, ABCA5, ABCA6, ABCA8, ABCA9, ABCC3, ABCE1, ABHD4, ABRAXAS1, ACSF2, ACSL4, ACSS2, ACSS3, ACTBL2, ACTG2, ACTMAP, ADAM19, ADAM33, ADAMTS1, ADAMTS12, ADAMTS5, ADAMTS9, ADAMTSL1, ADCY3, ADGRD1, ADGRE2, ADGRL1, ADHFE1, ADM, ADNP2, ADRA1D, AEN, AFAP1, AFG2A, AGO2, AGO4, AGPAT5, AGTPBP1, AHCTF1, AHNAK2, AJUBA, AK4, AKAP1, AKAP12, AKNA, AKR1C2, AKR1C3, AKTIP, ALDH1A1, ALDH1B1, ALDH3B1, ALDH6A1, ALDH9A1, ALG10B, ALG13, ALPK1, ALPK2, AMACR, AMD1, AMIGO2, AMOT, ANGPTL2, ANGPTL4, ANKH, ANKMY2, ANKRA2, ANKRD42, ANLN, ANP32E, ANXA3, AOX1, AP1G2, AP3M2, APBB3, APH1B, APOBEC3B, APOBEC3F, APOBEC3G, APOLD1, AREG, ARHGAP11A, ARHGAP11B, ARHGAP18, ARHGAP22, ARHGAP26, ARHGAP28, ARHGEF3, ARHGEF9, ARID4A, ARL4D, ARMC9, ARMCX4, ARRDC3, ASAP3, ASB1, ASB6, ASF1A, ASF1B, ASH2L, ASPM, ATAD2, ATAD3B, ATAD5, ATF5, ATF7IP, ATG10, ATG101, ATOSA, ATP13A3, ATP2B1, ATP5MK, ATP6V0B, ATP6V1G2, ATP8B1, ATXN1, ATXN3, ATXN7L1, AURKA, AURKB, AVIL, BAIAP2, BAK1, BAMBI, BARD1, BAZ2B, BBS2, BCAS3, BCL2L11, BCL3, BCL9, BDH2, BDKRB1, BEND3, BHLHE40, BICD1, BICD2, BIRC5, BLID, BLM, BLTP1, BLTP3A, BMAL2, BMP2, BMPER, BOP1, BORA, BRCA1, BRCA2, BRD8, BRI3BP, BRIP1, BROX, BTBD3, BTBD8, BTG1, BTG2, BTG3, BTN3A3, BUB1, BUB1B, BUB3, BYSL, C11orf24, C11orf71, C12orf75, C17orf75, C18orf54, C1RL, C1orf174, C2CD2, C4orf46, C5, C5orf34, CA13, CA5B, CABYR, CACNB2, CACYBP, CAD, CADPS, CALCOCO1, CALHM5, CALML4, CAPN3, CAPRIN2, CARF, CARNMT1, CASP2, CASP8AP2, CASS4, CASTOR1, CASTOR2, CAVIN1, CBFB, CBLB, CBLN3, CCBE1, CCDC102B, CCDC122, CCDC138, CCDC15, CCDC171, CCDC18, CCDC28A, CCDC7, CCDC71L, CCDC77, CCDC86, CCDC88C, CCL2, CCL20, CCN1, CCN2, CCNA1, CCNA2, CCNB1, CCNB2, CCND1, CCND2, CCNE2, CCNF, CCNG2, CCNJ, CCP110, CCPG1, CD274, CD82, CDC20, CDC25A, CDC25B, CDC25C, CDC45, CDC6, CDC7, CDCA2, CDCA3, CDCA4, CDCA5, CDCA7, CDCA8, CDCP1, CDH13, CDK1, CDK17, CDK19, CDK2, CDKL1, CDKN1A, CDKN1B, CDKN3, CDNF, CDT1, CEBPZ, CENPA, CENPC, CENPE, CENPF, CENPI, CENPK, CENPL, CENPN, CENPO, CENPQ, CENPU, CENPV, CENPW, CEP128, CEP152, CEP55, CEP57, CEP78, CEP85L, CERS6, CFD, CFTR, CGAS, CHAC2, CHAF1A, CHAF1B, CHD6, CHI3L1, CHORDC1, CHRNA5, CIP2A, CIT, CITED2, CKAP2, CKAP2L, CKS1B, CKS2, CLDN7, CLEC2D, CLGN, CLIP3, CLSPN, CLTCL1, CMBL, CMKLR2, CMTM7, COA7, COBLL1, COL14A1, COL15A1, COQ5, CORO2B, COX15, CPAP, CRABP2, CRBN, CREB5, CREBRF, CRISPLD1, CRYAB, CSDC2, CSGALNACT2, CSNK1G1, CSRNP1, CSRP1, CTDSP2, CTH, CTPS1, CTSO, CXADR, CXCL1, CXCL12, CXCL6, CXCL8, CYB5A, CYCS, CYP2R1, CYP2S1, CYP39A1, CYTH2, DAW1, DCAF4, DCBLD2, DCK, DCLRE1B, DCTPP1, DDAH1, DDAH2, DDIAS, DDIT3, DDIT4, DDIT4L, DDR2, DDX11, DDX18, DDX20, DDX21, DDX3Y, DDX55, DEPDC1, DEPDC1B, DEPTOR, DES, DHRS1, DHRS3, DHX33, DHX37, DIAPH3, DISP1, DKC1, DKK1, DLGAP5, DLL4, DNA2, DNAJA1, DNAJB4, DNAJC2, DNAJC9, DNMBP, DNMT1, DOCK10, DOCK11, DOCK4, DOK5, DONSON, DOT1L, DPEP1, DPH2, DPP4, DRC8, DSCC1, DSN1, DTL, DTNA, DTX4, DUSP1, DUSP5, DUSP6, DUSP7, DYRK1B, DZIP3, E2F3, E2F4, E2F7, E2F8, EAPP, EBF1, EBNA1BP2, ECT2, EDNRB, EEF1E1, EEIG1, EFHD2, EFNB2, EGFR, EGR1, EHBP1, EHD1, EID3, EIF1AD, EIF2S1, EIF4A3, EIF5A2, ELF2, ELFN1, ELK3, ELOA, ELP4, EMC3, EME1, EMP1, ENC1, ENOPH1, ENPP2, ENTPD7, EPB41, EPHA2, EPHA4, EPHA7, EPHB2, EPHB6, EPHX1, EPN2, ERCC5, ERCC6L, ERCC6L2, EREG, ERI1, ERMAP, ERRFI1, ERV3-1, ESCO2, ESF1, ESPL1, ETNK2, ETV1, ETV5, EXO1, EXOC6B, EXOSC2, EXOSC4, EXOSC8, EYA1, EZH1, EZH2, F2R, F2RL1, F3, FAIM2, FAM107B, FAM111B, FAM117A, FAM117B, FAM124A, FAM171B, FAM216A, FAM3C, FANCA, FANCB, FANCC, FANCD2, FANCI, FANCM, FAR2, FARSB, FAT4, FAXDC2, FBXL20, FBXL3, FBXO25, FBXO32, FBXO45, FBXO5, FBXO8, FBXW10B, FEN1, FGF5, FGF7, FHOD1, FICD, FIGNL1, FJX1, FKBP14, FKBP4, FLACC1, FLNC, FMN1, FNBP1, FOSL2, FOXL1, FOXN3, FRK, FRMD4A, FRY, FYN, FZD2, FZD4, GAB1, GAB2, GABARAPL1, GABBR2, GABPB1, GABRA2, GALNT12, GAS2L3, GAS7, GATAD2A, GBP1, GBP3, GCLC, GCLM, GDAP1, GDF15, GDPD3, GEM, GEMIN4, GEMIN5, GEN1, GFPT2, GGCT, GINS1, GINS2, GINS3, GINS4, GJC1, GK, GK3, GLCCI1, GLDN, GLI3, GLIPR1, GMNN, GNL2, GNL3, GNPNAT1, GOLPH3L, GPAM, GPATCH4, GPN3, GPR180, GPR63, GPSM2, GPT2, GREM1, GRPEL1, GRWD1, GSDME, GSTA4, GSTM4, GSTM5, GTF2IRD2, GTF2IRD2B, GTPBP2, GTPBP4, GTSE1, GXYLT1, GXYLT2, GYG2, H1-0, H1-1, H1-2, H1-4, H1-5, H2AC13, H2AC15, H2AC20, H2AC21, H2AC4, H2AC6, H2AC8, H2BC14, H2BC3, H2BC9, H3C1, H3C10, H3C12, H3C13, H3C15, H3C2, H3C4, H3C7, H3C8, H4C13, H4C3, H4C4, H4C5, H4C8, HACD4, HAS2, HASPIN, HAT1, HAUS6, HAUS8, HBEGF, HBP1, HELLS, HERC4, HERPUD2, HIF3A, HILPDA, HINT3, HIVEP3, HJURP, HK2, HMBOX1, HMGA2, HMGB2, HMMR, HMOX1, HMOX2, HNRNPAB, HOXA2, HOXA5, HOXA6, HOXB2, HOXD10, HPCAL1, HROB, HS6ST1, HSD17B11, HSPA1A, HSPA4L, HSPE1, HSPH1, HTATIP2, HTR2B, HTR7, HYCC1, HYDIN, ICA1L, ICAM1, ICMT, ID2, ID3, IDH3A, IDNK, IER2, IER3, IFNAR2, IFNE, IFT74, IGFBP5, IKBIP, IL11, IL17RC, IL1R1, IL33, IL4R, IL6, IL7R, IMP4, ING4, INHBA, INHBE, INPP5A, INPP5B, IP6K2, IQGAP3, IRAK1BP1, ISG20L2, ISLR, ITGA2, ITGA4, ITPRID2, ITPRIPL2, JAKMIP2, JMJD6, JMY, JUN, JUNB, KANSL1L, KAT6B, KCNA3, KCNG1, KCNJ15, KCNS2, KCNT2, KCTD12, KCTD5, KDM3A, KDM7A, KDR, KIAA0825, KIAA1328, KIAA1549L, KIF11, KIF13A, KIF14, KIF15, KIF18A, KIF18B, KIF20A, KIF20B, KIF23, KIF24, KIF27, KIF2C, KIF3C, KIF4A, KIFC1, KITLG, KIZ, KLF10, KLF16, KLF3, KLF4, KLHDC1, KLHDC2, KLHL18, KLHL24, KNL1, KNSTRN, KNTC1, KPNA4, KREMEN1, KRT18, KRT34, KRT7, KRTAP1-1, KRTAP1-5, KRTAP2-4, KTI12, LACC1, LARP4, LCA5, LDB1, LIF, LIN54, LIN9, LIPG, LMCD1, LMNB1, LMNB2, LMO3, LMO7, LNX2, LRIG1, LRP4, LRP8, LRR1, LRRC32, LRRC37A2, LRRC37A3, LRRC37B, LRRC8A, LRRC8B, LRRC8C, LRRCC1, LRRFIP1, LSG1, LSS, LTBP2, LTV1, LURAP1L, LYAR, MACIR, MACO1, MAD2L1, MAF, MAFG, MAK16, MALL, MANSC1, MAOA, MAP1A, MAP2K3, MAP2K5, MAP2K6, MAP3K12, MAPK10, MARF1, MARS2, MASP1, MASTL, MAT2A, MBD5, MCCC1, MCM10, MCM2, MCM3, MCM4, MCM5, MCM6, MCM7, MCM8, MDN1, MED12, MED25, MEGF9, MEIS1, MELK, METTL1, METTL4, MFAP4, MFSD2A, MGAT5, MGLL, MGME1, MGP, MICAL2, MIMS1, MINDY1, MINDY4, MIS18A, MIS18BP1, MKI67, MKNK2, MKS1, MLKL, MLLT3, MLPH, MLX, MMP19, MMS22L, MND1, MNS1, MORN4, MOSMO, MRM1, MRPL17, MRPS12, MRTO4, MSH2, MSH6, MT1E, MTAP, MTBP, MTF1, MTFR2, MTHFD1, MTHFD2, MTHFR, MTRR, MXD4, MXRA5, MXRA8, MYB, MYBBP1A, MYBL1, MYBL2, MYC, MYO10, MYO18A, MYO19, MYO1E, MYOCD, MYPN, N4BP2, NAA15, NAA25, NAB2, NAF1, NAIP, NAMPT, NANS, NASP, NAV3, NBEAL1, NBPF3, NBR1, NCAPD2, NCAPD3, NCAPG, NCAPG2, NCAPH, NCEH1, NCOA2, NCOA7, NCR3LG1, NCS1, NDC80, NDRG1, NEDD1, NEDD9, NEIL3, NEK2, NEK3, NEK6, NEMP1, NETO1, NETO2, NFAT5, NFE2L1, NFE2L2, NFE2L3, NIBAN2, NICN1, NIFK, NIP7, NIPAL3, NMI, NOC3L, NOCT, NOL10, NOL11, NOL6, NOLC1, NOP14, NOP16, NOP2, NOP56, NOP58, NPR2, NR1D2, NR2C2AP, NRG1, NRP2, NSD2, NSUN2, NT5DC1, NT5E, NTMT1, NUDCD1, NUDT7, NUF2, NUFIP1, NUMA1, NUP107, NUP155, NUP188, NUP205, NUP35, NUP58, NUP85, NUPR1, NUSAP1, NYNRIN, OBI1, ODF2, OGA, OIP5, OPHN1, ORAI2, ORAI3, ORC1, ORC3, ORC6, OSER1, OSR2, OTUD4, OXTR, P2RX6, PABIR3, PAK1IP1, PALB2, PALM2AKAP2, PAN2, PANX1, PAPPA, PAQR5, PARM1, PARP16, PARP2, PARPBP, PBK, PBLD, PBX1, PBX2, PBX3, PCBP3, PCDH9, PCGF6, PCK2, PCMTD1, PCMTD2, PCNA, PDCD11, PDCD1LG2, PDCD4, PDE12, PDE1A, PDE3A, PDE5A, PDGFD, PDGFRB, PDK2, PDLIM3, PDLIM4, PDLIM5, PDP1, PDSS1, PDXK, PDZRN3, PEG10, PELI2, PEX1, PFAS, PFKP, PHACTR4, PHC2, PHF19, PHF21A, PHIP, PHLDA1, PHLDA2, PHLPP2, PHYHD1, PI15, PIGW, PIK3C2B, PIK3R3, PIMREG, PINX1, PIR, PITPNB, PKMYT1, PLA2G15, PLAG1, PLAT, PLAU, PLAUR, PLCB1, PLCD3, PLD1, PLEKHA2, PLEKHA5, PLEKHM3, PLK1, PLK3, PLK4, PLPP1, PLPP3, PLSCR1, PLSCR4, PMAIP1, PMM2, PMPCA, PMS2, PNO1, PNP, PNPLA8, PNPT1, PNRC1, PODN, PODNL1, POLA1, POLA2, POLD3, POLE, POLE2, POLE3, POLI, POLQ, POLR1B, POLR1C, POLR1E, POLR1G, POLR3G, POLR3K, POMK, POP1, PPARD, PPAT, PPIF, PPIH, PPP1R3C, PPRC1, PRC1, PRDM5, PRICKLE1, PRIM1, PRIMPOL, PRKCA, PRKCE, PRKD1, PRPF4, PRR11, PRRX1, PRUNE2, PSD3, PSMC3IP, PSPH, PTCH1, PTGFR, PTGR1, PTGS1, PTGS2, PTPN13, PTPRM, PTRH2, PTTG1, PTX3, PUM3, PURB, PUS10, PUS7, PXK, QTRT2, RAB27B, RAB30, RAB33A, RAB3B, RAB43, RACGAP1, RAD18, RAD21, RAD51, RAD51AP1, RAD54B, RAD54L, RAI14, RALGPS2, RARB, RARG, RASA3, RASGRF2, RASGRP3, RASSF2, RASSF4, RB1CC1, RBBP8, RBL1, RBM43, RBMS3, RCAN2, RCL1, RCOR3, RDH10, RECQL, REV3L, RFC1, RFC2, RFC3, RFC4, RFC5, RFTN2, RFWD3, RFX5, RGCC, RGL1, RGMB, RGS17, RGS2, RGS4, RHOU, RIBC2, RIOK1, RLIG1, RNASEH2A, RND3, RNF103, RNF122, RNF126, RNF152, RNPC3, ROBO1, ROGDI, ROR2, RPF2, RPL27A, RPL39L, RPUSD1, RRM1, RRM2, RRP1, RRP12, RRP15, RRP1B, RRP9, RRS1, RUFY3, RUMY4, RUNX1, S100A16, SACK1D, SACS, SAMD3, SAMD4A, SASS6, SATB1, SCLT1, SCN9A, SCNN1A, SCYL3, SDC4, SDF2L1, SEC14L2, SECTM1, SELENBP1, SELENOI, SELENOP, SEMA3A, SEMA6D, SEMA7A, SEPSECS, SERPINB2, SERPINB8, SERPINE1, SESN2, SESN3, SETDB2, SETX, SFXN1, SGIP1, SGK1, SGMS1, SGMS2, SGO1, SGO2, SH2B3, SH3D19, SH3RF3, SHB, SHCBP1, SHISA4, SHQ1, SIDT2, SIN3A, SINHCAF, SIPA1L3, SKA1, SKA3, SLBP, SLC14A1, SLC16A13, SLC16A4, SLC16A6, SLC19A1, SLC19A2, SLC1A4, SLC20A1, SLC24A1, SLC25A19, SLC25A22, SLC25A27, SLC25A32, SLC25A33, SLC25A36, SLC25A37, SLC29A1, SLC2A3, SLC30A7, SLC35A5, SLC35D2, SLC35E2B, SLC35F2, SLC36A1, SLC38A12, SLC38A5, SLC38A9, SLC39A10, SLC43A3, SLC4A7, SLC5A3, SLC5A6, SLC6A15, SLC6A8, SLC6A9, SLC7A11, SLC7A6, SLC7A8, SLC8B1, SLC9A8, SLC9A9, SLCO4C1, SLF1, SLFN11, SLFN5, SMAGP, SMC1A, SMC2, SMC4, SMIM14, SMPDL3A, SMTN, SMURF2, SNAI1, SNCA, SNX29, SOCS3, SOS1, SOS2, SOX5, SP4, SPAG5, SPATA13, SPATA20, SPATA31G1, SPC25, SPDL1, SPHK1, SPOCD1, SPRED1, SPRY1, SPRY2, SPRY4, SQOR, SRFBP1, SSBP2, ST3GAL2, ST6GALNAC3, STAMBPL1, STARD5, STAT2, STC1, STIL, STK17A, STK17B, STK38, STPG1, STRIP2, STXBP3, SULT1E1, SUOX, SUV39H1, SUV39H2, SWT1, SYNE1, SYNJ2, SYNPO2, TACC3, TAF13, TAGLN3, TANC1, TAP2, TAPT1, TASOR2, TBC1D3, TBC1D3B, TBC1D3C, TBC1D3F, TBC1D3G, TBC1D3H, TBX2, TCAIM, TCF19, TCF4, TCF7, TCF7L1, TCF7L2, TCOF1, TCP11L2, TDP1, TENT5A, TENT5C, TES, TET1, TEX30, TFAM, TFB2M, TFDP1, TFDP2, TFPI2, TFRC, TGFBR2, TGFBR3, TGM2, THBS2, THBS3, THSD4, THUMPD2, TIA1, TICRR, TIGD2, TIMELESS, TIMM21, TIMM8A, TIMP3, TIPIN, TLCD3A, TLE1, TLR3, TMCC3, TMEM116, TMEM119, TMEM120B, TMEM131L, TMEM144, TMEM154, TMEM156, TMEM158, TMEM171, TMEM176A, TMEM200A, TMEM201, TMEM268, TMEM37, TMEM88, TMOD2, TMPO, TMT1A, TNFRSF10D, TNFRSF11B, TNFRSF12A, TNFRSF17, TNFRSF1B, TNFSF15, TNFSF18, TNFSF4, TNIK, TNKS, TNRC6B, TNS1, TNS2, TOB1, TOE1, TOM1L2, TOMM40, TOP1, TOP2A, TOPBP1, TP53I3, TP53INP1, TP53INP2, TPBG, TPST1, TPX2, TRA2A, TRAF3, TRANK1, TRIB1, TRIB3, TRIM16, TRIM59, TRIM66, TRIP13, TRMT10C, TRMT1L, TRMT6, TROAP, TRPA1, TRPC3, TSC22D3, TSHZ1, TSLIG3A, TSPAN13, TSPAN5, TSR1, TTC39B, TTF2, TTK, TTLL1, TTLL3, TTLL4, TUBA1C, TUBB4B, TUBD1, TUBE1, TUFT1, TULP3, TUT4, TXNIP, TXNRD1, UACA, UAP1, UBASH3B, UBE2C, UBE2G2, UBE2H, UBE2N, UBE2T, UBR4, UBR7, UCHL5, UCK2, UCP2, UFM1, UGCG, UGGT2, UHRF1, ULBP1, ULK1, ULK2, UMPS, UNG, URB1, URB2, USP18, USP30, USP31, USP36, USP37, UTP11, UTP14A, UTP15, UTP18, UTP20, UTP25, UTP3, UTP4, UTY, VAMP1, VAMP2, VASP, VCAM1, VCAN, VEGFC, VEPH1, VIPAS39, VLDLR, VRK1, VSIR, WBP1, WDCP, WDHD1, WDR3, WDR35, WDR36, WDR4, WDR43, WDR48, WDR62, WDR76, WDR77, WDR89, WDSUB1, WEE1, WNT5A, WSB1, WWTR1, XAF1, XPO5, XRCC2, YPEL2, YPEL3, YPEL5, YRDC, YWHAG, YWHAH, ZBTB16, ZBTB2, ZBTB20, ZBTB44, ZC2HC1A, ZC3H6, ZC3HAV1L, ZER1, ZFP90, ZFYVE1, ZGRF1, ZMYM3, ZMYM5, ZMYND19, ZNF117, ZNF121, ZNF143, ZNF215, ZNF28, ZNF334, ZNF33A, ZNF33B, ZNF358, ZNF362, ZNF367, ZNF468, ZNF473, ZNF485, ZNF518A, ZNF536, ZNF593, ZNF608, ZNF724, ZNF730, ZNF93, ZPR1, ZRANB3, ZSCAN26, ZWILCH, ZWINT, ZYX

Column: s12964-014-0044-z-S8.xlsx-Common_Signature-Unnamed_1
Caption: changed at both mRNA and protein levels (Figure 4A, Table S3 (see Additional file **8**)  Additional file 8: Table S3.40 common mRNA and protein species in response to PDGF treatment  Click here for file
Genes (40): CCN1, CDK2, COL15A1, CXCL12, DCTPP1, DDAH2, DDX21, DIAPH3, DNAJA1, DNMT1, FANCI, GDF15, H1-1, H1-5, HK2, HMOX1, HPCAL1, KIF11, KRT18, MTHFD2, NAMPT, NOLC1, PCK2, PDE5A, PDGFRB, PDLIM4, PDXK, PNO1, PSPH, PTX3, RPL27A, RRM1, S100A16, SERPINE1, TGM2, TIMP3, TMPO, TPBG, UBE2C, UCK2

Column: s12964-014-0044-z-S6.xlsx-DEPs-Unnamed_3
Caption: differentially expressed proteins (DEPs) with overall p < 0.05 (Table S2 (see Additional file **6**)  Additional file 6: Table S2.241 DEPs perturbed in response to PDGF treatment  Click here for file
Genes (237): ACACA, ACAD9, ACADVL, ACAT2, ACTN1, ACTN4, AKR1B1, AKR1C1, ALCAM, ALDH1L2, ALDH2, ALDOC, ARHGAP17, ASNS, ATP2B4, B2M, BCAT1, C11orf68, C12orf57, CAV1, CAV2, CCN1, CD59, CDC123, CDK2, CDK5RAP3, CHD4, CLIC4, CNBP, CNN3, COL12A1, COL15A1, COL1A1, COL1A2, COL3A1, COL5A1, COL6A3, CORO1C, CRIP2, CTHRC1, CTSZ, CXCL12, CYGB, CYP51A1, DBN1, DCTPP1, DDAH2, DDX17, DDX21, DDX50, DHCR24, DHX30, DHX9, DIAPH1, DIAPH3, DLD, DNAJA1, DNMT1, DSP, DUT, EIF1, ELAVL1, ELOVL5, FABP3, FAM162A, FANCI, FAU, FBN1, FDFT1, FDPS, FHL2, FLNB, FTSJ1, FUS, GDF15, GFPT1, GLRX, GLS, GOLGA2, GOT1, GSR, H1-1, H1-10, H1-3, H1-5, H2AC11, H2AZ1, H2BC15, H2BC26, H3-7, H4C1, HK2, HMGA1, HMGCS1, HMOX1, HNRNPC, HNRNPL, HNRNPU, HNRNPUL2, HOOK3, HPCAL1, IDI1, IFITM3, IGF2R, KHDRBS1, KIF11, KPNA2, KRT18, LACTB, LDLR, LIMA1, LIPA, LRRC41, LUM, MAGED2, MAN2A1, MAP1LC3B2, MATR3, MMAB, MNAT1, MPDU1, MPG, MSMO1, MT1G, MT1H, MTDH, MTHFD2, MVD, NAMPT, NFU1, NIBAN1, NNMT, NOLC1, NONO, NQO1, NSDHL, P4HA2, PABPN1, PARP1, PBDC1, PCK2, PDE5A, PDGFB, PDGFRB, PDHA1, PDLIM4, PDXK, PFDN2, PFKM, PGD, PHGDH, PNO1, PPME1, PPP2R5D, PPP4C, PRDX5, PRDX6, PRNP, PSAT1, PSME1, PSPC1, PSPH, PTGIS, PTPN1, PTX3, PYCR1, QPRT, RAB8B, RALA, RBM14, RBP1, RCC1, REXO2, RGS10, RPL23A, RPL24, RPL27A, RPL35, RPL36A, RPL36AL, RPL39, RPS23, RPS26, RRM1, S100A11, S100A16, S100A6, SCP2, SDHA, SDHB, SELENOS, SERPINE1, SFPQ, SLC3A2, SMC3, SNX5, SPARC, SPATS2L, SQSTM1, SRSF5, SRXN1, STAT3, STMN1, TCEA1, TGM2, THBS1, THOC6, THOP1, THRAP3, THY1, TIMM17A, TIMM23B, TIMP1, TIMP3, TMEM97, TMPO, TOR1AIP2, TPBG, TPM1, TPP2, TRIM25, TXLNA, TYMS, UBE2C, UBE2L6, UBE2V1, UCHL1, UCK2, UGDH, UTRN, UXT, VAT1, VIM, VPS26A, WARS1, WASHC4, WDR12
